Paper: PMC5373841
Gene lists read by software from the paper's tables and supplementary files (Rummagene). Names were converted to human gene symbols, whatever the organism studied; row order is not kept.

Column: v1.xml-Table_1-Gene
Genes (13): ERBB3, ANK2, ESPL1, HRAS, ANK3, ZFHX3, RB1, KRAS, TP53, LAMA4, FGFR3, NF1, LRP2
